Paper: PMC2892227
Gene lists read by software from the paper's tables and supplementary files (Rummagene). Names were converted to human gene symbols, whatever the organism studied; row order is not kept.

Column: v1.xml-Table_1-Official_gene_symbol
Genes (15): RETN CCL3 LCN2 IL1A LTF FGL2 HSPA1B ORM1 GZMB SULF2 ELANE CXCL8 MMP8 CCL4 THBS1
